Gene lists read by software from the paper's tables and supplementary files (Rummagene). Names were converted to human gene symbols, whatever the organism studied; row order is not kept.

Genes (11): RPS5, RPS25, RPS20, RPS21, RPS18, RPS23, PSMD1, RPS16, RPS24, RPS13, RPS19
Column: Table_2.xlsx-2D_MYB_annotation-Unnamed_3
Caption: and order in chromosomes (genome order: A to B, U: unannotated; chromosome order: 1–7; **Supplementary Table 2**)  Click here for additional data file

Paper: PMC9252425
